Paper: PMC5485655
Source: Rummagene, which extracts columns of genes from supplementary tables. Genes are given as human symbols even where the study used another organism, and not in the table's order.

Column: v1.xml-Table_1-Unnamed_0
Genes (10): ATP2A1, ETV5, FTO, GNPDA2, MAP2K5, MC4R, POC5, SEC16B, TFAP2B, TMEM18

Column: v1.xml-Table_4-Unnamed_0; v1.xml-Table_5-Unnamed_0
Genes (19): ATP2A1, CADM2, ETV5, FAIM2, FTO, GNPDA2, GPRC5B, KCTD15, LINGO2, MAP2K5, MC4R, MTCH2, NEGR1, POC5, PRKD1, SEC16B, TFAP2B, TMEM18, TNNI3K

Column: v1.xml-Table_6-Unnamed_0
Genes (19): ATP2A1, BDNF, ETV5, FAIM2, FTO, GNPDA2, GPRC5B, KCTD15, LINGO2, MAP2K5, MC4R, MTCH2, POC5, SEC16B, STK33, TFAP2B, TMEM18, TNNI3K, TRIM66
